Source: Rummagene, which extracts columns of genes from supplementary tables. Genes are given as human symbols even where the study used another organism, and not in the table's order.

Genes (28): ANXA1, AOC3, ARRDC4, ATF3, BHLHE40, CHAC1, CYP1B1, DDIT4, DNAH17, DUSP1, GLDN, HES5, HMOX1, HSPA2, HSPB8, ID1, ID2, ID3, IRS4, KLF10, NOG, PHLDA2, RARB, RFX6, STC2, TNFRSF10D, TSC22D3, TXNIP
Column: ACEL-21-e13694-s002.xlsx-Control_vs_1mM_DEG-GeneName
Caption: 277 upregulated and 651 downregulated genes in cells treated with 2 mM FeCl2 (Table **S4**)  Table S4. Differentially expressed gene analysis result table of iron exposed SH‐SY5Y  Click here for additional data file

Genes (891): AARD, ABHD15, ABLIM2, ACACB, ACCS, ACP2, ACP5, ACSM3, ADAM8, ADAMTS1, ADAMTS17, ADARB2, ADCK5, ADM5, ADRA1B, AGFG2, AHRR, AK8, AK9, AKAP3, ALX4, AMBN, AMH, ANGPTL2, ANKMY1, ANKRD1, ANKRD11, ANKRD23, ANKRD24, ANKRD31, ANKRD63, ANXA1, AOC2, AOC3, APC2, APCDD1, APOBEC3B, APOE, APPBP2, ARC, ARFRP1, ARHGAP30, ARL6IP1, ARMC5, ARMC7, ARMCX2, ARPP19, ART4, ASB13, ATF3, ATG4B, ATOH8, ATP13A2, ATP6V1E2, B3GALT6, B3GALT9, B4GALT6, BAALC, BAHCC1, BAIAP2L2, BATF2, BBS12, BCAS1, BCDIN3D, BCL11B, BCL2L2-PABPN1, BHLHE23, BICDL2, BICRAL, BMF, BMPER, BRCA2, BRD2, BRD3OS, BRF1, BTG3, C11orf96, C12orf43, C1QTNF2, C1orf226, C1orf74, C20orf204, C2orf42, C2orf81, C5AR2, C6orf62, C8orf48, CACNG8, CALCRL, CAMK2B, CAPN5, CARD9, CASP8, CBX6, CBX7, CBY2, CCDC121, CCDC146, CCDC177, CCDC18, CCDC184, CCDC71, CCDC71L, CCDC8, CCDC87, CCDC89, CCN1, CCN3, CCNJL, CD209, CD24, CD38, CD44, CD68, CDC42EP2, CDH20, CDKN1A, CDNF, CEBPB, CEL, CENPB, CEP162, CFAP221, CFAP44, CFAP45, CFD, CGA, CHAC1, CHAMP1, CHMP6, CHST14, CHST8, CHTF8, CIART, CIMAP1B, CITED4, CKS1B, CKS2, CLBA1, CLDN15, CLDN18, CLDN23, CLIC1, CLK3, CLU, CMPK2, COLEC11, CPLANE2, CPTP, CRABP2, CRACDL, CREB3L4, CREBRF, CSF1, CSPG5, CSRNP1, CTDSP1, CTSB, CUX2, CYB5D2, CYP26A1, CYREN, CYS1, CYSRT1, D2HGDH, DAGLA, DDIT4, DDR2, DDX28, DDX3X, DGAT2, DGCR8, DHFR2, DHRS3, DISP1, DISP3, DKK1, DLG4, DLX1, DMRTA2, DNAAF19, DNAAF8, DNAH17, DNAJB1, DNAJB9, DNAJC28, DNAJC30, DOLK, DORIP1, DPP7, DPYSL4, DUSP1, DUSP5, DUXA, DYNC2I2, DYNLT2, EBLN2, EDARADD, EDIL3, EEF2K, EEIG1, EFCAB6, EGLN3, EID3, EIF4A2, EIF5, ELAC1, ELK4, ELMO3, EMILIN3, EMP3, ENDOV, EOMES, EP300, EPB41L4A, EPCAM, EPHA2, EPHA4, EPHA6, EPHB1, EPHB6, EPOP, ERC2, ERRFI1, ETAA1, ETV5, EXO5, EXOC3L1, EZHIP, F8A1, F8A3, FADD, FAM124A, FAM13B, FAM163B, FAM174B, FAM181B, FAM20C, FAM217B, FAM222A, FAM53A, FAM86B1, FAM86B2, FANCB, FASTKD3, FBLL1, FBLN2, FBXL14, FERRY3, FEZF1, FGD3, FGF9, FIBIN, FICD, FJX1, FKBPL, FKRP, FLG, FLNA, FLRT3, FNDC10, FOS, FOSL1, FOXB1, FOXB2, FOXF1, FOXL2, FOXN4, FOXP3, FRAT1, FREM1, FRMD1, FRMD8, FRMPD1, FSAF1, FTL, FUS, FZD6, GAB2, GABARAPL1, GADD45A, GADD45B, GADD45G, GATM, GCC1, GDF15, GEM, GFRA2, GGACT, GJA5, GLI1, GLIPR1, GLTPD2, GLUL, GNB3, GNGT1, GPAA1, GPATCH8, GPER1, GPNMB, GPR19, GPR3, GPR45, GPR63, GPT, GRIN3B, GSPT2, GSTP1, H1-2, H2AC11, H2AC13, H2AC19, H2AC20, H2AC25, H2AC6, H2AC8, H2BC11, H2BC17, H2BC18, H2BC21, H2BC26, H2BC5, H2BC9, H3-7, H3C1, H3C10, H3C13, H3C2, H4C15, H4C5, H4C9, HAND1, HCN4, HDAC9, HDX, HELQ, HERPUD1, HES5, HEXD, HEXIM2, HFM1, HGH1, HILPDA, HJURP, HLX, HMGCS1, HMOX1, HOMEZ, HOXA3, HOXA6, HOXA7, HOXB13, HOXB6, HOXB8, HOXC5, HOXD1, HPDL, HPS6, HSD17B1, HSFX3, HSP90B1, HSPA1A, HSPA1B, HSPA5, HSPA6, HSPA8, HSPB8, HYAL1, HYAL3, HYLS1, ICAM1, ID1, ID2, ID3, IFT70A, IGF2, IGFBP3, IGFBP5, IGSF10, IGSF9, IKBIP, IL12A, ING3, INHBE, INKA2, INSIG1, INSRR, INTS5, IQCC, IRS2, IRS4, ITIH6, JAGN1, JDP2, JMJD4, JUN, JUNB, KANK3, KAT14, KBTBD7, KCTD13, KDM4D, KIAA0040, KIAA2012, KLF14, KLF4, KLF6, KLHDC7B, KLHL11, KLHL15, KLHL28, KLHL32, KLHL35, KLKB1, KPNA2, KPNA4, KRCC1, KRT17, KRT75, KRTAP19-1, L1CAM, L3HYPDH, LANCL3, LATS2, LBHD1, LCMT2, LCORL, LENG9, LFNG, LGALS1, LHX1, LIAT1, LIPT2, LMF1, LMTK1, LPXN, LRAT, LRRC17, LRRC8D, LRRN2, LSMEM1, LYSMD1, LZTS1, MAEA, MAFF, MAFG, MAGIX, MALL, MAMDC4, MAML3, MAP2K6, MASP2, MATN4, MBD3, MBLAC2, MCF2L, ME3, MECOM, MED18, MEGF8, MEIS2, MEPCE, METAP1D, METTL18, METTL27, MFSD2A, MID2, MLF1, MLLT11, MOB3A, MOCS3, MPZ, MRM1, MRM2, MSC, MSMO1, MSN, MT-ATP8, MT-CYB, MT-ND3, MTG1, MTHFR, MTHFSD, MTRES1, MTRFR, MUC6, MVP, MXD1, MYH3, MYL5, MYRIP, NAGS, NAP1L2, NAP1L3, NBPF1, NBPF26, NCOA5, NDRG1, NECTIN1, NEFM, NEK2, NFIL3, NFKBIA, NGFR, NHLRC4, NIPAL1, NKX2-3, NKX2-8, NKX3-1, NKX6-2, NME1-NME2, NOG, NOTCH3, NOXRED1, NPBWR1, NPIPB2, NPNT, NPTX1, NQO1, NR4A2, NRARP, NT5DC2, NT5DC4, NTMT2, NUTM2A, NUTM2D, OCA2, ODAD4, OR8G1, OSBPL10, OSR1, OSTN, OTUD1, OTX1, OVCA2, OXER1, OXGR1, OXSM, PAFAH2, PALB2, PALM3, PALMD, PARS2, PCGF1, PDE4B, PDGFRA, PER3, PEX11A, PEX11G, PEX12, PGAM2, PGBD2, PHF23, PHF24, PHLDA2, PHLDA3, PIGM, PIK3R3, PILRA, PIM1, PIP4P2, PJVK, PKD2, PKDCC, PKDREJ, PLEKHG6, PLPP2, PLPPR4, PMAIP1, PNMA8B, PNN, PNP, PNPLA7, POGLUT1, POLN, POLR3H, POU3F1, POU5F1, PPCDC, PPM1B, PPM1M, PPP1R10, PPP1R15A, PPP1R18, PPP1R3G, PRCD, PRDM11, PRDM12, PRIMA1, PRMT2IP, PRMT6, PROM2, PRPH, PRR18, PRR22, PRR29, PRRT1, PRRT3, PRX, PSKH1, PTGER4, PTGES3L-AARSD1, PTGFR, PTPN5, PTPRN2, PWWP3B, PYCR3, RAB20, RAB23, RAB36, RAB6D, RAPH1, RARB, RASL11B, RASSF10, RBM15, RBM24, RBM4B, RCAN2, RELB, RETREG1, RFX6, RFXAP, RHOB, RIBC2, RIMBP3, RIPK1, RNF103-CHMP3, RNF144B, RNF169, RNF207, RNF212B, RNF224, RO60, RPP25, RPRD2, RPRML, RPS10-NUDT3, RPS6KA4, RRM2, RSPO2, RSRC2, RSRP1, RWDD2A, SAMD11, SAMD9, SAT1, SAXO4, SCAND3, SCYL3, SDR9C7, SEC16B, SEC24D, SECTM1, SEMA3B, SEMA4B, SERPINF2, SERTM1, SESN2, SFMBT2, SFPQ, SH2D3C, SH3BP5L, SHC4, SHISA2, SIX5, SLC13A5, SLC16A11, SLC16A13, SLC16A4, SLC24A2, SLC25A45, SLC29A3, SLC30A6, SLC33A2, SLC36A2, SLC38A10, SLC38A12, SLC38A2, SLC40A1, SLC45A4, SLC6A1, SLC6A9, SLC9A8, SLF2, SLIT2, SLITRK3, SMAD6, SMIM10L2B, SORCS2, SOX18, SOX21, SOX4, SP9, SPATA2L, SPHK2, SPIN2A, SPMIP1, SPRN, SREBF1, SRSF6, STC1, STK38, STPG3, STX18, STX3, SUFU, SUGP1, SUOX, SWSAP1, SYNDIG1, SYT11, SYT16, TAC1, TADA2A, TCERG1L, TCF7, TEDC1, TEKT4, TENM4, TEPSIN, TEX22, TFRC, THAP7, THEM6, THNSL1, TIGD2, TIGD3, TIGD5, TIGD6, TIPARP, TIRAP, TKFC, TLCD1, TLNRD1, TM2D2, TMEM102, TMEM200C, TMEM229A, TMEM236, TMEM250, TMEM253, TMEM40, TMEM80, TMEM86A, TMIE, TMSB4X, TMT1B, TNC, TNFRSF12A, TNFRSF19, TNFSF9, TOB2, TOE1, TOMM34, TOMM6, TOR4A, TOX3, TPSG1, TRAK2, TRAM2, TRIB2, TRIB3, TRIL, TRMO, TRMT11, TSNAXIP1, TSPAN10, TSSK6, TST, TTC12, TTC36, TTPAL, TUSC1, TVP23C, TYMP, TYSND1, UBA7, UBC, UBE2L6, UBE2QL1, UFSP1, UHMK1, UHRF2, UNC5B, URGCP, USH1G, USP40, USP51, VANGL1, VGLL2, VPS18, VWA7, WNT5A, YOD1, ZBED1, ZBED3, ZBED8L, ZBTB14, ZBTB38, ZBTB4, ZBTB42, ZBTB43, ZBTB9, ZC3H10, ZC3H4, ZCCHC14, ZFHX2, ZFP36, ZFP36L1, ZIC1, ZKSCAN4, ZMAT3, ZNF14, ZNF155, ZNF17, ZNF180, ZNF181, ZNF19, ZNF200, ZNF202, ZNF213, ZNF214, ZNF222, ZNF223, ZNF225, ZNF235, ZNF239, ZNF287, ZNF30, ZNF302, ZNF319, ZNF324, ZNF324B, ZNF334, ZNF37A, ZNF395, ZNF396, ZNF408, ZNF41, ZNF416, ZNF425, ZNF446, ZNF449, ZNF469, ZNF473, ZNF490, ZNF497, ZNF547, ZNF549, ZNF551, ZNF552, ZNF554, ZNF572, ZNF582, ZNF583, ZNF587B, ZNF594, ZNF596, ZNF606, ZNF611, ZNF613, ZNF616, ZNF620, ZNF623, ZNF629, ZNF658, ZNF688, ZNF691, ZNF696, ZNF697, ZNF747, ZNF75A, ZNF764, ZNF773, ZNF778, ZNF783, ZNF784, ZNF786, ZNF79, ZNF804A, ZNF827, ZNF837, ZNF843, ZNF853, ZSCAN16, ZSCAN25, ZSCAN31, ZSCAN32, ZSCAN5A, ZSWIM3
Column: ACEL-21-e13694-s002.xlsx-Control_vs_2mM_DEG-GeneName

Paper: PMC9470899
